Gene lists read by software from the paper's tables and supplementary files (Rummagene). Names were converted to human gene symbols, whatever the organism studied; row order is not kept.

Genes (6): COMP ENG MMP9 MSLN THBS2 TIMP1
Column: pr400877e_si_001.pdf-2-Gene_name
Caption: pr400877e_si_001.pdf

Paper: PMC3864264
